Paper: PMC5511379
Source: Rummagene, which extracts columns of genes from supplementary tables. Genes are given as human symbols even where the study used another organism, and not in the table's order.

Column: v1.xml-Table_1-GeneSymbol
Genes (17): BRCA1, BRCA2, CFTR, FGFR3, KCNQ1, LDLR, LMNA, MLH1, MSH2, MSH6, MYBPC3, MYH7, PTEN, RYR1, SCN5A, TP53, TSC2
